Paper: PMC12501064 (part 2 of 5)
Gene lists read by software from the paper's tables and supplementary files (Rummagene). Names were converted to human gene symbols, whatever the organism studied; row order is not kept.

Column: 42003_2025_8786_MOESM4_ESM.xlsx-Suppl_Figure_12B-F-Supplementary_Fig_12C
Genes (2172): HNRNPA0, AP3D1, DAXX, NEDD4, YWHAQ, SMARCA4, SNW1, SLC25A6, RPLP1, CACNA1S, HNRNPK, SLC5A3, RPL24, ITGA8, NADK, ANKRD13D, STEAP2, HNRNPR, PRRC2B, SMN2, NDUFS1, CREB3, PKDREJ, CLCN7, BAZ2A, INSR, OXTR, DDOST, CPT1A, EHD2, EIF6, FHL2, NAA38, CRNKL1, MME, CCT6A, IQGAP1, TMPO, PTPRT, IGFN1, RNF20, MOB1A, ACTRT1, FAM171B, ECE1, STEAP3, BAG3, F13A1, PDLIM4, EIF3D, SDC4, KRT14, ARPC2, ITGB5, RAB3GAP1, ZNF207, CTSD, RRP9, NNT, CDCP1, FIP1L1, ACAN, DSG2, PPP1R12A, POSTN, DERL1, ZNF180, RPL18, BEST1, HSD17B13, SNTB2, SMC2, FRYL, NAA11, SPATA32, TPCN1, CNN2, CYP51A1, FAM171A2, LCP1, DAGLB, WDR55, ZNF74, EML4, IPO5, PABPN1, LDLR, KRIT1, LMAN2, GFPT1, NPRL2, SHC3, SHMT2, ITGA10, ETFA, SEC24A, PTX3, CSE1L, PHLPP1, SLC2A1, NR4A3, KRT16, MYOZ3, PA2G4, SLC6A9, AFDN, AKAP12, ADRM1, RPL35A, ITIH1, ALB, CFLAR, PXN, AHCYL1, CALU, LCLAT1, SERINC5, LDHA, PI15, GJD3, ANAPC4, PDE8A, RAB1B, OCLN, ASPM, DLC1, STAU2, WFS1, XPO1, MCCC1, MYBPC2, PDS5A, SLC46A3, PTPRB, PSMD3, MET, ABCC4, MED13, GLRX3, LPAR1, MAGOHB, ATP8B1, CENPF, ACVR1, KCNB1, GCN1, MROH2A, IL18BP, PLOD3, DNAJA1, MTDH, DYNC1LI1, SRPRA, RAB3B, H1-2, H4C11, HP1BP3, SLC4A7, MCAM, BAG4, CYP4A22, AQP12B, NGEF, DNAJB2, CADM4, RPGR, STEAP1B, MEGF9, ULK2, NOXO1, ABCA1, PALLD, ATP13A3, ACTN1, CLMP, EXOSC7, ROBO1, CNNM4, ZNF638, INTS6L, ITGA6, FN1, IGSF8, NAP1L4, SMARCA1, RNPS1, SUPT16H, UBLCP1, NR2F2, NFASC, FGA, RPL5, CEBPZ, SCARF2, SUPT5H, ERLIN1, SLC7A5, H1-10, RCN1, LAMA1, PEX3, CDC42BPB, RANGAP1, HMGN1, CTNND1, FLNC, RPL12, OPLAH, NUDT21, APOA1, RPL6, MACF1, C6, MELK, SLC29A1, GREM1, TKT, PMVK, HMOX2, RPS21, TRIM50, CCDC69, WIPI2, SNIP1, CCT4, SMARCA5, TMBIM6, RUVBL2, TUBA4A, DDX21, GALNT2, NUP155, CSNK2A2, ADAM19, MPZL1, EIF5B, SLC35F2, ALDOA, COPG1, DYRK1B, TNFRSF12A, KANK2, SAFB2, GPATCH2L, TSGA10IP, RPS12, RETN, CHCHD3, NOL6, SLC38A2, DNTTIP2, NEXN, MYORG, PKM, RAD51AP2, AKT3, SLC16A3, RAD21, AMER1, BCAT1, HNRNPAB, NEDD4L, HS6ST3, MTHFD1, RAB8A, EFTUD2, FBP2, WDR3, SNRNP200, YEATS2, H2BC3, CPAMD8, SLC26A2, RSL1D1, RPA3, LRPAP1, LRRC8C, MAGEB1, TECR, TFRC, EIF4B, LAT, PCDH7, DTNB, PTPRM, FASN, PCCA, PCBP2, ZNF154, PARK7, RAN, EPHB2, ASXL3, ZFHX3, SLC24A2, SMC3, FAM120A, HAT1, DST, GNG12, CALR, RPL9, COL12A1, CNNM3, HIGD2A, EPHB1, FH, CORO1C, GADD45GIP1, RTF1, LITAF, SQOR, MPND, PCDHGB2, BCAS4, G3BP1, MAP3K20, PTPRD, FRAS1, ACLY, CYB5R3, GTF3C1, PPP1R8, DHFR, EEF1A1, BTF3, LEPR, TSPAN14, FYN, DDR1, PVR, SETD1A, RPL3, ANXA6, COL5A1, TFG, GAB2, CPSF6, ANXA7, TAX1BP3, BRD9, CC2D1A, HIP1, NME1, ADCY10, ZNF354B, LDB1, IDUA, PSMC5, HACD3, KCNMA1, LGALS1, PUS10, RPLP2, CTPS1, DNAH2, QSOX1, PTPN12, HLA-C, WLS, PSMA7, TTC7A, NELL1, ITGA11, OBSCN, LUC7L3, STT3A, GLG1, SRPRB, PFDN6, B2M, EPHA5, EIF4A3, ATP5MF-PTCD1, NDUFA9, CYFIP1, OTUD1, MGAT5B, SLC6A6, LIMCH1, SLC12A4, CDC42EP3, MATCAP2, CDC37, NSD3, LLGL1, SF3A3, ADAMTS19, EDF1, RPS24, TENM1, VLDLR, POTEH, DNAJC27, SCAMP3, MMAA, GLI3, SPAG11B, PKHD1L1, DDX46, LRRK2, HMGB1, CCAR2, NAGK, CANX, SERPINB8, SNRPD1, GTPBP4, SLC25A20, CALCOCO1, H1-3, MAPK15, ZNF326, SCP2, SPATA2, PRKDC, SUPT20H, MTHFD2, SCARB1, HMGCL, DCAF13, AGPAT1, VAT1, MYH9, IGFBP7, PPIA, FAM171A1, TRAK1, ZSWIM6, PODXL2, SEC11A, GET3, KRT18, NECTIN3, TUBA1A, SETBP1, DISP2, PCDHGA7, ZC3H14, PPP1CB, RPL21, PSPC1, FLII, JAM3, HPX, HMCES, TTN, CAPRIN1, CEP295, KIF21A, VDAC1, STAC3, LAMB1, PSMD7, BCLAF1, PLEKHG7, THRAP3, COQ8A, FLOT2, ELAVL1, COXFA4, TOMM22, ZCCHC2, ASB12, BCAM, FAM234A, SRRM1, SF3B3, FAT4, RBBP7, ZCCHC8, EVI2B, GBF1, GLIPR1, ETV5, ATP2B4, CACNA1B, PROCR, DAB1, PLXNB2, ANKRD55, PTPRG, VASN, HFE, ACTN4, EIF4A1, CAND1, PDCD6, FBXL19, MTSS1, ETF1, TAF15, EXOSC2, RTTN, GTF2I, POLDIP2, PTMA, EPRS1, SHROOM4, ALCAM, SNX10, FGFR2, HSPA1L, MAP2K4, CCDC87, MYO15A, PIP5K1C, FOXP2, DOP1B, LGALS8, ASPH, CALD1, PRPF38A, CTTN, GLMN, VPS26A, DBN1, SLC44A1, NHERF2, PSIP1, CPSF7, SLC43A3, PABPC4, ANO10, HPDL, GLUD2, RPL11, ERP29, MYOF, DDX3Y, RBM26, COL4A6, EPAS1, MPI, NEDD8-MDP1, EIF4H, GJA1, FLNA, TRAP1, RPS23, KRABD3, MRPL16, STRAP, HERC2, LAMP3, NAV2, SLC31A1, PRR23D1, RPS4X, DSC3, DNAH14, TUBB6, ARPC4, UBB, RPA2, PWP2, RAB7A, TBR1, CDC7, ATP4A, RPS16, DNAJB11, CADM1, SMNDC1, SLC25A11, ZNF621, MYRIP, KIR2DL5A, SLC30A1, PALM, PTBP1, KLC1, WDR77, POLR2H, HSP90B1, SSBP1, WRN, AMIGO2, SEC23A, COPB1, PGAM5, SLC9A7, CBX3, TIAL1, OR5H6, HNRNPDL, GABRA3, NAP1L1, EBNA1BP2, LRRCC1, MEST, RPS3A, TMCC2, KHSRP, NCKIPSD, NT5DC2, NUDC, RPN1, SLC5A6, ESRRB, FARSB, MEAK7, ATP6V1C1, PLS3, THOC2, RBM17, KHDRBS3, RADX, RPL13, PLXNB1, DCTN1, TRMT2B, CDC42, SYMPK, SLC4A8, CTNNA1, MAP7D1, U2AF1, VWA8, RPL26, PLIN2, CDH6, SERPINE1, PNN, KRT80, ACAT1, SRRM2, TMX3, PDIA4, PRAF2, EIF4G1, PRSS23, ALDH7A1, ATP5ME, PTF1A, CCDC80, POLG, ATP6V0A2, PSMD11, ETFB, CXADR, SPTLC1, SERPINH1, XPO7, EGFR, MUC16, SEC61A1, GATA4, DDR2, TMEM106B, SLTM, CSNK2A1, PPP4R3B, CCAR1, GAS6, GAR1, SLC35F5, LONP1, ZBTB16, DACT1, TPP2, SURF4, BROX, ITPKB, ARFGAP3, DCAF1, IL17RC, KTN1, FLOT1, ARL6IP4, ARHGEF16, FGFRL1, KRT19, YBX2, NDUFA10, TNC, NDUFS3, CDC50A, CEP112, LARS1, CCNB3, KCNA1, ABCC8, F2, MATR3, NLRP1, SEMA3C, CSNK1D, FBXO16, APOB, TSLIG3A, APP, TRANK1, SEMA3A, APH1A, GSTP1, HPCAL1, TXNDC5, WASHC2A, CLCC1, DCHS2, EEF1D, RPL10A, NEO1, TMEM258, DHX57, RPL32, PLOD2, AGFG1, VCP, PLEKHO2, BAX, TCOF1, SLC22A7, VDAC3, C3, FAM3A, ALYREF, EEF1B2, DOCK7, CENPB, ZFP57, GFRA4, RTN4, SRSF6, RFTN1, THEM5, PRDX5, SLC7A2, STRN, MTA2, CD99L2, HTT, THY1, SULT4A1, TRIM29, NUCLEOLIN, UXS1, MCM2, RFX6, OR6S1, RARS1, KRT5, PACSIN3, ARPC3, NECTIN2, LASP1, CDK1, COPB2, UTP14A, PXDNL, CACHD1, HNRNPF, TCP1, ANOS1, PDCD11, TNNT3, DCBLD2, DDX42, CTNNA2, NUP214, KIAA1549L, ACTBL2, ABCF2, CLPB, SH3BP4, PGS1, ANK1, PRPF40A, CKM, BTBD8, PRKAG1, TMBIM1, UBE2N, NRG1, GPR179, ARK2N, LOXL4, MZT2A, LTBP1, MACROH2A2, LRRIQ4, NAXE, WNT5B, SDC1, FTSJ3, MIB1, CLTA, CAPZA1, RAB14, TMEM63B, MCM5, IMMT, SLC7A6, PSMB6, TNS3, FXR1, LBH, NDUFA5, NDUFB4, SLC3A2, MTREX, UTP4, MUS81, DDX47, TUBB4B, PDE6H, CAMK2D, DET1, DDX24, TENT4B, MAP4K5, SRI, ERBB2, TGM2, KCTD9, CD274, RGS11, KRT39, ITGA2, SFPQ, PLPP3, GRAMD2B, GEMIN4, RTF2, THBS1, RRS1, SCCPDH, CYB5B, NOL7, RANBP1, PLXNA2, GAS2L3, COL6A3, AP2A2, CDH4, PCDHGC3, TPM2, HNRNPUL1, CD109, DNMT1, ALDH1A3, BIN2, PHB2, SYNCRIP, SF3B1, POLD1, IMPDH2, KRAS, EZR, RGPD1, NRDC, ZGRF1, TMEM63C, EIF2S2, CDH2, PALM2AKAP2, HLA-B, TMEM132A, MMP2, VMO1, MSANTD3, ACTB, NBEA, COG2, RPS6, NSF, PRPF4, PTBP3, LOX, SLC4A3, IGSF3, COL27A1, API5, PGD, HNRNPH1, CKAP4, FNDC3B, SLC25A24, ACSL4, RAB5A, FGFR4, EIF1B, FGB, HDAC4, DNAJC13, RPS27L, PCDH18, STOML2, RPL36A, BTAF1, SEC24B, P2RY13, ICAM1, CRTAP, DCBLD1, MXRA7, TXNDC16, RCC2, NIBAN2, PRRC2C, CCDC180, RGS20, SLC25A3, EIF3M, GPD2, TYRO3, EP400, ACSL3, H2AZ2, SCN10A, IL17RA, FBXO3, TIMP2, MKRN3, CLDND1, MRPS17, ADAMTS20, GATM, LIMA1, RIMKLB, PKP2, ATP8A1, SLC35G1, FUBP3, CRISPLD2, STX12, RPS11, COL5A2, XRCC6, VDAC2, ABCE1, GAA, MMP14, AP3B2, PSMA4, DNAJA3, NUP62, ATP11C, SLFN5, CCN1, ATAD3C, LRRC55, TNIP1, EPHA2, NLRP5, EPPK1, PRDM11, KRT6A, SRSF3, AGT, MAPK4, ULBP3, PKD1L1, ENO1, MLH3, RAB10, ZNF268, RET, IFI16, RPL23A, TRMT44, GRM8, DLG5, ACTR2, CACNA2D1, DCDC1, PCDHB5, TRPM7, HNRNPL, RGPD2, VTA1, PCDHB14, MT-CO2, KARS1, NRP1, RRAS2, UBXN1, CAPZA2, CKAP5, KIAA1755, PGRMC2, COPZ1, EIF3E, TDRD5, HNRNPD, ALPI, BMPR1A, SF3A1, ZDHHC21, WBP11, YWHAZ, DNM2, CFH, ART5, SCFD1, SYCP2, ARHGAP44, RABEP1, SLIT1, GPR176, PCYOX1, INO80B, GNL1, CPVL, GPC6, RBM25, ADGRA3, SLC4A2, TTC13, GIGYF2, BCL6, RDH11, COLEC12, YARS1, CDH13, USP11, DYSF, SNRNP40, EFNB3, TXN, OCA2, EEF1E1, VARS2, RPL7, PML, EIF3F, RBBP4, ATP1B1, SRSF11, SRSF2, SELENOO, GLYR1, UBAC2, IPO7, GOLGA5, RAI1, RPL13A, ADGRE5, SF3A2, LNPEP, SON, CELSR2, CEMIP2, ERP44, SMARCC2, NCOA4, AAK1, CPOX, H3C7, RPP30, ERO1A, JAM2, HSP90AA1, PHLPP2, PHF6, UACA, GAPDH, INF2, ATP5PD, NUDT16L1, PODXL, GASK1B, ALKAL1, SRSF7, ESYT1, NCEH1, DNM3, LRRC8D, TACC2, RPS5, FAS, NPEPPS, SEC62, CRKL, ANO6, TLN2, STARD8, BZW1, FBXW10B, ATP5F1B, MCM6, IGSF9B, UCHL1, KCND1, ATP6AP1, PHGDH, MYO1B, CD55, PCCB, ANGPTL8, ATP5F1C, PRKCG, SDCBP, ANXA1, HEG1, RTCB, RGMB, NCOA5, LRRC4B, PRPF39, TWF1, PWWP3B, PRDX6, RAP2A, COL4A2, ITGB3, PACC1, HSPH1, FADS2, MAGED1, COL11A1, MCM4, PI4KA, DYNLL2, FBL, HSPA1B, PAWR, MRPL37, PLCD3, HIGD1A, CTNNB1, PAPSS2, WDR46, ABI3BP, ATP6V0C, MCCC2, RAB11B, PRXL2A, ZNF608, ITGA4, HSPE1, CCT8, BTN3A1, TLR4, RPS14, SLC39A14, CERS2, RALY, CALHM5, PFN2, SCN1B, CHLSN, THSD4, COL4A3, TAGLN, AKAP8L, HSDL1, ELAPOR1, ITGA7, KIRREL1, KRT1, SEC13, MOXD1, UTP6, ZC3H12C, DKC1, STXBP2, KBTBD7, TC2N, RPSA, EXOSC6, MIDEAS, CCT3, RPS17, BMS1, MAP4K2, GNS, PLEKHA5, FBN3, HTR3E, PABPC1, VWA5B2, PCF11, SHOC1, PRMT5, EFNB1, NT5DC1, TRPM6, KPNA6, RPL22, SNRPD3, RFX3, CAPNS1, XRN2, DARS1, OXSR1, LOXL1, CNNM1, RPGRIP1L, MPDU1, F10, FSIP2, SLC38A1, LRFN5, ITGA1, ALDH18A1, GNL2, XTBD1, KIDINS220, NID2, AGRN, GDPD5, ATXN7L1, RPS7, KLF2, KPNA3, NRP2, DAP3, SPTY2D1, SPIN3, ZNF770, PTPRE, UBAP2L, CNKSR3, CD44, RAC2, TENM3, RECQL, RPL10, LRP5, TMEM109, RPL27, MYO1E, IPO9, EIF3A, SAFB, GLI1, M6PR, CSPG4, ENPP1, SSX2IP, ARVCF, SEC16A, RPLP0, SCML2, SERPINA1, AHNAK2, RPS27, PPM1G, HEMK2, NTM, PGAM1, PARD3, CFAP47, EMD, TIAM2, C1orf159, SNU13, KRT9, SLC20A1, FBRSL1, ARL6IP5, MRPL20, EFNA5, PTPN14, DDC, TNPO1, RANBP2, STAT1, TP53BP1, PDE4DIP, ATP1B3, AMIGO3, CEP170B, VARS1, WDR12, ZFC3H1, MYBBP1A, OAT, RPS28, COPE, HADHB, TRIM28, NONO, PRPF40B, CD151, BASP1, C1QBP, NOP2, FGF2, RPS13, SLC35E1, LAS1L, RAB32, ARF1, ANXA11, UGT3A2, EPHB3, TSPAN15, HEPACAM2, MPHOSPH10, RGN, ZKSCAN5, HNRNPH3, ANKRD17, AKAP8, BACE2, VSIG2, PTPRR, VWDE, MRPS5, EHBP1, LAMA4, ROR1, NOL11, SIRPA, RPL34, ANKLE1, DDX39A, MYH4, POLR1C, IGSF10, RELA, VPS51, NSA2, FZD2, C8orf88, ABHD15, AGAP2, POLR2B, SEC61B, EIF3B, SV2A, COX10, CPM, DDX17, HNRNPM, SLITRK5, TRIO, RUNX2, BCORL1, CCT5, GOLM2, NPAT, ANXA2, HBEGF, PSMC3, NT5E, RRBP1, CPD, ADAMTSL1, EAF1, APLP2, PPP1R9A, PDHB, TPK1, BTN3A2, RHBDD1, SMC1A, CCT7, TERF2IP, NUP160, MSN, UQCRC2, PGM1, BEAN1, SQSTM1, MAPK3, SCARB2, RER1, SEMA7A, DNER, KMT2C, EMG1, LMNA, LEKR1, KPNB1, NCR3LG1, SLC44A2, ATP5PO, PES1, HOXB4, FAP, SULT1C2, SNRPD2, ANK2, FKBP8, MYL9, LBR, PSAPL1, NCOA1, PITRM1, ETHE1, DSP, GIPC1, EIF2S3, BANF1, DNAJA2, RBM14, RPAIN, EAF2, ENKD1, BSG, LRP6, C16orf89, CTSB, SF3B2, SLC13A5, RAD1, ETFRF1, LRRC8A, PPP1R18, TRIM44, PGRMC1, SEZ6L2, HEATR1, SMARCC1, SORT1, SLC16A1, RTRAF, SF1, BTN3A3, TNFRSF10B, ACOX1, USP10, TCERG1L, MPP3, AARS1, NOTCH1, ATP1A1, HLA-F, EHD1, PABPC1L2B, FAM135A, SP100, SVOPL, PRKCA, HSPG2, SCAF11, WNT7B, PRPF19, ACADVL, ADAR, SNTA1, SLC23A2, PCNX3, NDNF, CNST, PLP2, NPTN, MDC1, TLN1, RRP7A, KIF5C, ARCN1, NUMA1, CCN2, FZD6, HLX, HNRNPA3, PTPRK, HIC1, CLDN12, FUS, DDX41, SLC9A6, ULBP2, SET, EHD4, SKP1, PSMD6, ADAM10, UGDH, RPS20, SETD2, PGAP6, NOP58, ECI2, LRP2, RUVBL1, SHISA2, CACUL1, HR, MAP1A, RPS3, RACK1, COX4I1, HLA-A, HSD17B10, EPHB4, FRMD4A, EPHA1, SERPINE2, KIF20B, HDGF, USP3, SBF1, PRPF6, PDS5B, SCRIB, PSKH2, GTF3C5, USP7, NCSTN, BMPR1B, CNDP2, ELFN2, DOCK6, CLPTM1, ENPP7, MAST3, PLXNA1, RBM6, TOP2A, SRP9, KRR1, FNDC3A, DAD1, ATP2B1, KLRC3, SMTN, HNRNPCL1, TMEM115, ATP7A, BTN2A1, MORN4, VPS26B, PDLIM7, GLS, GBA2, NOTCH2, TGFBI, PHB1, SPATA31G1, RAI14, PDIA3, RPL23, QKI, RPL27A, NOTCH4, TPM3, PUF60, LANCL1, SLC16A7, CLEC4G, GPC1, GTF3C2, HM13, SYT1, DUT, CELSR1, HERC4, SNRNP70, POT1, PSMC1, BOP1, PRMT1, KCNN4, NIPBL, PAICS, FKBP4, PLXNA4, YWHAE, SNX9, APBB2, EWSR1, CAPN2, RPL4, PRR14L, EXOSC9, HPRT1, YIF1B, THBD, MYADM, CMTR1, CAD, HSPA8, PARP1, TSC2, JUP, ITGB8, SHISA9, ATAD2, MUC3A, SLC19A1, NOP56, ZNF821, PCDHGA11, BMPR2, UTRN, UNC13C, ZNF649, HDAC1, HSPB1, PCMT1, MVP, IER5L, RBM39, CUL4A, CS, FAM9B, LRPPRC, CNTRL, CAVIN1, RPS6KA4, ARMC5, TCF4, MRPS34, TOP2B, CLTC, MRPL47, ACACA, TOMM40, EEF1G, CEP164, EIF2B5, RAD54L, TBL3, SCD, ATP2A2, VCAN, ZYX, TOR1AIP1, MCMBP, TNFRSF10D, TGFB2, SEC24C, LRP3, PLEKHA8, LRRC59, ATG3, GNAO1, ACTA2, PLOD1, PLA2G15, CHAF1A, DLG1, CARTPT, MUC6, RFC1, DCTN2, KAT2A, CSDE1, LRIG1, H2BC5, ADAM9, STAB1, USP19, TUFM, PRELP, KIAA1549, PLCL1, ALDOB, SMARCB1, GPANK1, TMEM254, SCUBE1, DHX15, SIGLEC10, TNXB, CNBD2, PRPF8, DDB1, RPL38, NIF3L1, PLAUR, HSPA5, RPL36, FOXO3, PSMD2, CDS2, MRPL39, RBMX, COX5A, PRDX2, MARVELD1, DEK, IFNGR1, LRP1B, LRRN1, EPHX1, ZZEF1, PRKCSH, GOLPH3, EXOSC1, MACROH2A1, EMP3, NRXN2, PTPRF, TRIOBP, GRB2, GGACT, ZDHHC5, VTN, MICAL2, ITGA5, INPPL1, TMEM50A, GLRX5, LRP10, SUSD1, NPM1, LUC7L2, SERINC1, F5, FUBP1, ACBD3, CUL3, SLC1A5, KRT10, ATP5MG, RPS15A, TXNRD3, USP36, SLC25A4, DNAJC9, ATP6V1H, GPX8, AIMP1, TMEM47, GNL3, MAPK1, TGFBR1, VCL, ACOT7, AQR, ARSI, ILF2, BCAS2, C4A, FAR2, KRT17, ROS1, SLC25A5, TXNDC12, OGT, HSPD1, DOCK10, ITIH3, ARF6, LRP8, ZNF646, HSD17B4, MTHFD1L, NUP153, SNRPF, APOA2, HSD17B12, INKA2, SEC61A2, IGF2R, TSLIG3B, LANCL2, ERLIN2, SEMA4C, LAMC2, DDX27, NLGN2, GANAB, LMO7, RPS25, MRPS22, SYF2, DAG1, ACADS, RPS9, ADAM18, TNFAIP3, PTGFRN, RAB18, RAC1, FAM151B, CLCN6, CAPZB, WDR43, SNRPN, SLC12A2, PTPRJ, LRP1, RPL31, PCDH20, PFKP, RPS8, DDX19B, MRPL24, MYL12B, ELAC2, TMEM123, ZRANB3, CD9, APMAP, TNS2, VAPA, EIF2AK2, AP2B1, KHDRBS1, IBA57, ANXA5, HTR2A, TCF20, TMEM67, U2SURP, SART1, SERBP1, SEMA3E, ARHGEF1, HDAC2, KRT8, ILF3, PLPP4, GPR20, TMEM237, MUC17, PFKFB2, SCN2A, IGF1R, ATP10D, IGF2BP2, VIM, ADAM12, CDC20B, G6PD, IARS1, GMPS, AP2M1, PDCD4, DAB2, FXR2, PIEZO1, KMT2D, MEIOC, PCDH1, DYNC1H1, RPN2, HSP90AB1, ACAA1, SPEN, ZNF644, ALOX15B, ILK, RPF2, F11R, DPYSL3, DNAH11, PPP1R26, PRDX3, CPNE3, ITGA3, AGPAT5, PLEKHG1, BICRA, DTD1, CHD4, MAP4, YBX1, ATAD3A, SPTBN1, YLPM1, AP3B1, CARD11, GPBAR1, MAP4K4, SACM1L, USP5, RRP1B, RBM5, CNNM2, FAT3, ARFIP1, CCT2, SLC5A12, DIS3, EEF2, SLC1A4, HMGXB4, CMTM6, CD47, CDC42EP1, PDZD2, NOTCH3, PSMC2, PLXND1, UBA1, RPL15, SPHK1, ANKRD26, MAGOH, ERCC6, MINK1, ANKHD1, PDCD1LG2, CDR2, RBFOX2, RAB9A, DHX30, FBN1, MAN2C1, TAFA2, CACYBP, RBM44, SPTAN1, DPYSL2, NOL4, PCDH11Y, FAM131C, ARF4, PSMD14, H2AC19, USP28, MKI67, CYTH2, KPNA2, EFNB2, TTYH3, KRT2, PSMC4, XPR1, ACTR3, ARMC9, CAV1, AP2A1, CD276, DMAP1, CDC5L, CTCF, RPL37A, ATP11A, PXDN, SUZ12, TJP1, RAPH1, NEB, CABIN1, MAPK1IP1L, MTA1, GARIN4, MYL6, ABCC1, PLK1, ASNS, EIF3L, CCDC149, DCAF8, PTPRS, DDX18, RHOA, DDX39B, SFRP1, KIF2A, NCAPH, RAB1A, TRIP12, TRIM24, DLST, H1-5, AHNAK, MTCH2, HNRNPA2B1, CAPN1, PC, SERPINA5, SMARCE1, SRRT, CCDC186, RABGGTB, PCDHGB1, DDX50, ANTXR2, EIF4G2, EXOSC3, ANKRD34B, SFT2D2, IL13RA1, BUB3, AKAP9, RBMXL2, TIMM50, RCN2, TEX13B, RPS2, ACP5, NUP93, DIP2C, STOM, COA3, CCDC110, FAT1, PTK7, TMEM248, PLCXD2, GNAS, EIF3G, BIVM-ERCC5, HADHA, MXRA8, DHX9, TMED5, DNASE1L1, ATP11B, PLEC, TPD52L2, ATP5F1A, PPIB, LYST, PPP2R1A, REXO4, SRSF1, FGFR1, PDGFRB, MRC2, ZSCAN5A, P4HB, HMGCS1, HNRNPA1, AP1G2, MYO1C, RPS15, LMNB1, ARHGEF4, U2AF2, PCDH9, PLIN3, EIF2B4, ATP6V1A, PTPN11, SIGLEC1, SAMD5, SYPL1, CFL1, MICA, MAT2A, PPFIBP1, CTBP2, FIS1, MCM3, SLC67A2, PLCB3, RAP1B, SND1, PCDHGA2, TECPR1, JPH4, SLC9A1, HDLBP, CASP8AP2, HNRNPH2, GLUD1, IVL, LHFPL2, PTPN1, PCDHGB7, LTBR, MARCKS, PTPRC, CALM2, XRCC5, SLC2A12, DDX3X, TUBB, ACIN1, EXOSC10, MAN2A1, EPHA4, CSTF2T, PPARA, AXL, PYGB, DEPP1, DDX1, ABCA13, SDC2, P2RX5, MRPS11, RBM15, SEC23B, IL1RAP, ITGB1, CHRNA3, ITGAV, ADGRL2, HNRNPC, ACOT9, FEN1, ARL1, CD99, HLA-G, ADGRL4, FXYD5, CROCC, EIF2S1, ARID5B, PRDX1, PFN1, TOP1, KRT77, SLC20A2, MYLK, RAB2B, DSTN, STAB2, ITGB4, THEM6, PCDH10, DHX38, THADA, SYNE1, HMCN1, RNH1, RSL24D1, TMEM88, SEMA4F, PDIA6, HBD, DNASE1, CCNT1, MDGA1, EPB41L2, EIF3I, H2AC8, DCHS1, ST13, FLNB, COL8A1, TARDBP, GAS7, ENO3, IL6ST, BIRC2, LRCH1, MAP1B, ZFY, HK1, TRPC3, RECK, VAPB, TSBP1, RELB, SCAF8, LRRC8E, SELP, TRHDE, SNX33, PYCR1, COPA, SLC16A2, RPS26, SLC26A6, ADCY2, PLXNC1, HNRNPU, CDKN3, RYK, STAU1, ZW10, HSPA9, LPCAT2, CASR, USH2A, TUBA1C, SCNN1B, ANTXR1, NCKAP1, ARHGEF17, RELL1, MGRN1, DSTNP4, HYOU1, VCPIP1, DDX5, TPBG, SARNP, CORO1B, ARID5A, MYH10, ZNF441, TMEM33, SMAD9, NUP205, HTRA1, WFDC8, SLC39A10
